Gene lists read by software from the paper's tables and supplementary files (Rummagene). Names were converted to human gene symbols, whatever the organism studied; row order is not kept.

Genes (5): TNFRSF25, TNFRSF18, CD40LG, CD27, TNFRSF4
Column: 12964_2024_Article_1641.nxml-Table_2-Receptor

Paper: PMC11075321
